Source: Rummagene, which extracts columns of genes from supplementary tables. Genes are given as human symbols even where the study used another organism, and not in the table's order.

Genes (7): F9 ATP5PF F2 F8 F5 F7 F3
Column: pharmaceutics-15-01425.nxml--Formulation
Caption: R2 could be selected to best describe the drug release mechanism. As shown in **Table 4**  Kinetic release study of carvedilol-loaded BSA-based nanoparticle formulationsR2F1F2F3F4F5F6F7F8F9Optimized

Paper: PMC10224401
